Paper: PMC8020594
Gene lists read by software from the paper's tables and supplementary files (Rummagene). Names were converted to human gene symbols, whatever the organism studied; row order is not kept.

Column: ott-14-2259.nxml--Gene
Caption: Cox regression (Figure 6B and C). Specific information on the genes is shown in **Table 4**  Lasso Cox Analysis for rectal cancerTDO2PKLRGAMTEARS2ACO1WARS
Genes (6): ACO1, EARS2, GAMT, PKLR, TDO2, WARS1
